Paper: PMC4079158
Source: Rummagene, which extracts columns of genes from supplementary tables. Genes are given as human symbols even where the study used another organism, and not in the table's order.

Column: ijo-45-01-0057.pdf-3-Gene
Genes (11): AZGP1, CLEC14A, FBN3, FOLR1, GAPDH, GNAS, KCMF1, MUCL1, PDHA1, PURA, SCCPDH
